Paper: PMC12368104 (part 2 of 2)
Gene lists read by software from the paper's tables and supplementary files (Rummagene). Names were converted to human gene symbols, whatever the organism studied; row order is not kept.

Column: 41698_2025_1085_MOESM2_ESM.xlsx-Table_S4-Unnamed_7
Genes (522): ACAP1, ACSL1, ACSL4, ACTB, ADAR, ADD3, ADGRE2, AGFG1, AGTPBP1, AIF1, ALDOA, ALOX5, ALOX5AP, ALPK1, AMD1, AMPD2, ANKRD12, ANPEP, ANXA3, AP5B1, APAF1, APLP2, APMAP, APOBEC3A, APOL2, APOL6, ARG1, ARHGAP25, ARHGAP26, ARHGAP4, ARHGEF40, ARID3A, ARRB2, ATF6, ATG3, ATM, ATP11B, ATP2A3, ATP2B1, ATP5F1E, ATP5MJ, ATP6V1A, ATP6V1B2, ATP6V1G1, B2M, BACH1, BAZ1A, BAZ2A, BCL3, BCLAF1, BID, BLOC1S1, BLTP1, BNIP2, BRI3, BST1, BTG2, C19orf38, C1orf56, CAB39, CALM1, CAMK1D, CAMKK2, CAMP, CAP1, CARD16, CARS2, CASP1, CASP4, CAT, CCDC88B, CCNL1, CCPG1, CCR1, CD44, CD46, CD53, CD55, CD58, CD93, CDA, CDV3, CEP63, CFD, CFL1, CFP, CHD1, CHMP5, CKAP4, CKLF, CLEC2B, CLEC4D, CLEC4E, CLEC7A, CMTM2, CORO1A, CPPED1, CR1, CREBRF, CRISPLD2, CSF2RB, CSGALNACT2, CSRNP1, CST3, CST7, CSTA, CSTB, CTDSP1, CTSD, CXCL16, CXCL8, CXCR1, CXCR2, CXCR4, CYBA, CYFIP2, CYLD, CYP4F3, CYTH4, DAPK2, DAPP1, DBNL, DDX3X, DDX60L, DHRS7, DIAPH1, DICER1, DNAJA1, DOCK5, DPEP2, DRAP1, DTX3L, DUSP1, DUSP6, DYNC1LI1, DYSF, EFHD2, EHBP1L1, EHD1, EIF2AK2, EIF4G2, EIF5, ELF1, EMB, EMP3, ERBIN, ERGIC1, ETV6, F5, FAM107B, FAR1, FAS, FCAR, FCGR1A, FCGR2A, FCN1, FERMT3, FFAR2, FGD4, FGR, FKBP1A, FKBP5, FLNA, FOS, FOSB, FTH1, FUS, FYB1, G0S2, G6PD, GAPDH, GBP1, GBP2, GBP5, GIMAP4, GK, GLIPR2, GLRX, GNAI3, GNAQ, GNAS, GNG2, GPCPD1, GRINA, GRK6, GRN, GTF2I, GYG1, H2AC6, H2BC21, H3-3B, HCAR3, HEBP2, HELZ2, HERC5, HLA-A, HLA-B, HLA-C, HLA-E, HLA-F, HMGB2, HNRNPC, HSH2D, HSP90AA1, HSPA1A, HSPA5, HYCC2, IDI1, IER2, IFI16, IFI44L, IFI6, IFIT1, IFIT2, IFIT3, IFIT5, IFITM1, IFITM3, IFRD1, IGSF6, IL13RA1, IL17RA, IL18RAP, IL1R2, IL1RAP, IL1RN, IL2RG, IL4R, INKA2, IQGAP2, IRAK3, IRF1, IRF2, IRF7, IRF9, IRS2, ISG15, ISG20, ITGAM, ITPK1, IVNS1ABP, JAK3, JMJD1C, JUNB, JUND, KATNBL1, KCNJ15, KDM6B, KDM7A, KIAA0040, KIF1B, KLF13, KMT2C, LAMTOR1, LAMTOR4, LAMTOR5, LBR, LCP2, LGALS9, LILRA5, LIMD2, LIMK2, LPCAT2, LPGAT1, LRRC25, LRRFIP1, LSP1, LTB4R, LY96, LYN, LYZ, MAP4K4, MAPK14, MARCKS, MBD2, MBNL1, MBP, MCEMP1, MCTP2, MEGF9, METTL9, MGAM, MIDN, MME, MMP9, MPZL1, MSL3, MX1, MX2, MYH9, MYL12A, MYL6, NABP1, NAPA, NBEAL2, NBPF10, NCF1, NCF4, NCOA1, NCOA4, NFE2L2, NFKBIA, NIBAN1, NINJ1, NLRP12, NMI, NQO2, NR3C1, NTNG2, NUB1, NUMB, OAZ1, OAZ2, ORAI2, P2RY13, PADI4, PARP14, PARP9, PBX2, PBXIP1, PCBP2, PCNX1, PDCD4, PDE4B, PFN1, PGAM1, PGD, PGGHG, PGLYRP1, PIGX, PIK3AP1, PLAUR, PLBD1, PLEK, PLEKHO1, PLK3, PLP2, PLSCR1, PNPLA2, PNRC1, PPP1R12A, PPP1R15A, PPP2R5A, PPP2R5C, PPP4R1, PPT1, PRAM1, PRDX5, PRELID1, PRKCD, PRMT2IP, PROK2, PSAP, PSMA7, PSMB8, PSMB9, PSME1, PTAFR, PTGS2, PTK2B, PTMA, PTPN12, PTPRC, PYGL, QKI, QPCT, RAB11FIP1, RAB18, RAB27A, RAB5IF, RAC1, RAP1A, RBL2, RBM25, RBP7, RBPJ, REEP5, RFLNB, RGL4, RGS18, RICTOR, RIGI, RILPL2, RNASET2, RNF10, RNF13, RNF19B, RNF213, RNPEPL1, RSAD2, RSRP1, RTN3, RYBP, S100A12, S100A4, S100A6, S100A8, S100A9, S100P, SAMD9, SAMD9L, SAMSN1, SAT1, SBNO2, SCLT1, SCO2, SEC14L1, SEC62, SECTM1, SELL, SERF2, SERPINA1, SETX, SGK1, SH3BGRL3, SH3BP2, SHISA5, SIPA1L1, SLC11A1, SLC15A4, SLC25A37, SLC2A3, SLC37A3, SLC40A1, SLC43A2, SLC6A6, SLK, SMAP2, SMCHD1, SNX27, SNX3, SNX6, SOD2, SORL1, SOS2, SP100, SP110, SPAG9, SQSTM1, SRPK1, SRRM2, SRSF9, SSH2, ST8SIA4, STAT1, STAT2, STK17B, STK38, STK40, STX10, STX11, SUSD6, SYNE1, SYNE2, TAGAP, TAGLN2, TAP1, TAPBP, TDP2, TET2, TGFB1, THEMIS2, TKT, TLR2, TMEM123, TMEM154, TMEM91, TMSB10, TMSB4X, TMX4, TNFAIP2, TNFRSF1A, TNFRSF1B, TNFSF10, TNFSF13B, TOB1, TP53I11, TPR, TRANK1, TRAPPC1, TREM1, TRIM22, TRIM25, TRIM38, TSC22D3, TSPO, TUBA4A, TUT7, TXN, TXNIP, TYMP, TZMP1, UBE2D1, UBE2L6, UBL5, UBN1, UBR2, ULK1, UPP1, USP10, USP15, USP3, VAMP2, VAPA, VCL, VIM, VMP1, VNN2, WARS1, WNK1, WSB1, XAF1, XRN1, XRN2, YWHAB, ZC3HAV1, ZCCHC2, ZFP36, ZFP36L2, ZNF106, ZNF281, ZNFX1

Column: 41698_2025_1085_MOESM2_ESM.xlsx-Table_S5-Supplementary_Table_5_The_marker_genes_of_neutrophil_subclusters_in_27_PDAC_tissues
Genes (382): ABTB1, ACAP2, ACSL1, ACTB, ACTG1, ACTN1, ACTR2, ADAR, AIF1, ALOX5AP, ANKRD12, ANP32A, ANXA5, APLP2, ARF1, ARHGDIB, ARPC2, ARPC5, ARRB2, ASAH1, ATP2B1, ATP5F1E, ATP6V0B, ATP6V0C, ATP6V0E1, ATP6V1B2, ATP6V1G1, B2M, BASP1, BCL2A1, BCL6, BHLHE40, BNIP3L, BOD1L1, BRI3, BTG1, BTG2, C5AR1, CALM1, CALM2, CAP1, CAST, CCL3, CCL3L1, CCL4, CCL4L2, CCNI, CCRL2, CD14, CD44, CD46, CD53, CD55, CD63, CD69, CD74, CD83, CDA, CDC42, CDC42SE1, CEBPB, CEBPD, CELF2, CFL1, CHD2, CKLF, CLEC2B, CLEC7A, CMTM2, CORO1A, COTL1, COXFA4L3, CPD, CREB5, CREBRF, CREM, CSF3R, CSRNP1, CSTB, CTSD, CTSS, CXCL1, CXCL2, CXCL8, CXCR2, CXCR4, CYBA, CYP4F3, CYSTM1, DDIT3, DDX60L, DOCK5, DOCK8, DUSP1, DUSP11, EFHD2, EGR1, EGR3, EIF1, EIF2AK2, EIF4G2, ELF1, EML4, ENO1, ERBIN, ERO1A, ETF1, ETS2, EVI2B, FBXL5, FCER1G, FCGR2A, FCGR3A, FCGR3B, FFAR2, FGL2, FLOT1, FNDC3B, FNIP1, FOS, FOSL2, FPR1, FTH1, FTL, FYB1, G0S2, GABARAPL2, GADD45B, GAPDH, GBP1, GBP5, GCA, GK, GMFG, GNAI2, GNG10, GPCPD1, GPSM3, GRINA, GUK1, H3-3A, H3-3B, HCAR2, HCAR3, HCLS1, HERC5, HIF1A, HLA-B, HLA-C, HLA-E, HMGB2, HNRNPA2B1, HNRNPC, ICAM1, IDS, IER2, IER3, IFI30, IFI6, IFIT1, IFIT2, IFIT3, IFITM1, IFITM2, IFITM3, IFRD1, IGF2R, IGSF6, IL1B, IL1R2, IL1RN, IQGAP1, IRAK3, IRF1, ISG15, ISG20, ITM2B, IVNS1ABP, JAML, JMJD1C, JUN, KATNBL1, KDM6B, KLF10, KLF2, KLF6, KMT2E, LAMTOR4, LAPTM5, LBR, LCP1, LCP2, LDHA, LGALS3, LILRB3, LITAF, LPCAT1, LRG1, LRP10, LRRFIP1, LRRK2, LSP1, LST1, LTB, LYN, LYZ, MAFF, MAP1LC3B, MAP3K2, MARCKS, MARCKSL1, MBOAT7, MBP, MCEMP1, MCL1, MEGF9, MGAT1, MIDN, MIF, MME, MMP9, MNDA, MSN, MT2A, MX1, MX2, MYH9, MYL12B, MYL6, MYO1F, NABP1, NAMPT, NCF1, NCF2, NCF4, NFE2L2, NFKBIA, NFKBIZ, NIBAN1, NINJ1, NPC2, NSMAF, NUP58, OAZ1, OGFRL1, OLR1, OSBPL8, PAG1, PARP14, PCBP1, PDE4B, PFDN5, PFN1, PGD, PGK1, PHACTR1, PI3, PLAU, PLAUR, PLCG2, PLEK, PLEKHB2, PLIN2, PLK3, PLPP3, PLXNC1, PNRC1, PPIF, PPP1R15A, PRKAR1A, PROK2, PSAP, PSMA7, PSME1, PTBP3, PTEN, PTGS2, PTMA, PTPN12, PTPRC, PTPRE, PYGL, R3HDM4, RAB11FIP1, RAB7A, RAC1, RACK1, RALGDS, RBPJ, RESF1, RGS2, RGS21, RHOA, RHOG, RILPL2, RIPOR2, RNASEK, RNASET2, RNF13, RNF149, RNF213, RSAD2, RTN3, S100A10, S100A12, S100A4, S100A6, S100A8, S100A9, S100P, SAMSN1, SAT1, SDCBP, SEC14L1, SELL, SERF2, SERP1, SERPINA1, SF3B1, SGK1, SH3BGRL3, SKAP2, SKIL, SLC11A1, SLC16A3, SLC25A37, SMAP2, SMCHD1, SOD2, SORL1, SP100, SP110, SPAG9, SPI1, SQSTM1, STAT1, STEAP4, STK17B, TAGAP, TAGLN2, TALDO1, TANK, TGM2, TIMP1, TKT, TMEM154, TMSB10, TMSB4X, TNFAIP3, TNFAIP6, TNFRSF14, TNFRSF1B, TPI1, TPM3, TPT1, TSC22D3, TSPO, TUBA1A, TXN, TXNIP, TYMP, TYROBP, UBC, UBE2B, USP10, VEGFA, VIM, VMP1, VNN2, VSIR, WIPF1, WSB1, WTAP, YPEL3, YPEL5, YWHAB, YWHAZ, ZEB2, ZFAND5, ZFP36L2, ZNF267, ZNF292

Column: 41698_2025_1085_MOESM2_ESM.xlsx-Table_S5-Unnamed_7
Genes (380): ABTB1, ACAP2, ACSL1, ACTB, ACTG1, ACTN1, ACTR2, ADAR, AIF1, ALOX5AP, ANKRD12, ANP32A, ANXA5, APLP2, ARF1, ARHGDIB, ARPC2, ARPC5, ARRB2, ASAH1, ATP2B1, ATP5F1E, ATP6V0B, ATP6V0C, ATP6V0E1, ATP6V1B2, ATP6V1G1, B2M, BASP1, BCL2A1, BCL6, BHLHE40, BNIP3L, BOD1L1, BRI3, BTG1, BTG2, C5AR1, CALM1, CALM2, CAP1, CAST, CCL3, CCL3L1, CCL4, CCL4L2, CCNI, CCRL2, CD14, CD44, CD46, CD53, CD55, CD63, CD69, CD74, CD83, CDA, CDC42, CDC42SE1, CEBPB, CEBPD, CELF2, CFL1, CHD2, CKLF, CLEC2B, CLEC7A, CMTM2, CORO1A, COTL1, COXFA4L3, CPD, CREB5, CREBRF, CREM, CSF3R, CSRNP1, CSTB, CTSD, CTSS, CXCL1, CXCL2, CXCL8, CXCR2, CXCR4, CYBA, CYP4F3, CYSTM1, DDIT3, DDX60L, DOCK5, DOCK8, DUSP1, EFHD2, EGR1, EGR3, EIF1, EIF2AK2, EIF4G2, ELF1, EML4, ENO1, ERBIN, ERO1A, ETF1, ETS2, EVI2B, FBXL5, FCER1G, FCGR2A, FCGR3A, FCGR3B, FFAR2, FGL2, FLOT1, FNDC3B, FNIP1, FOS, FOSL2, FPR1, FTH1, FTL, FYB1, G0S2, GABARAPL2, GADD45B, GAPDH, GBP1, GBP5, GCA, GK, GMFG, GNAI2, GNG10, GPCPD1, GPSM3, GRINA, GUK1, H3-3A, H3-3B, HCAR2, HCAR3, HCLS1, HERC5, HIF1A, HLA-B, HLA-C, HLA-E, HMGB2, HNRNPA2B1, HNRNPC, ICAM1, IDS, IER2, IER3, IFI30, IFI6, IFIT1, IFIT2, IFIT3, IFITM1, IFITM2, IFITM3, IFRD1, IGF2R, IGSF6, IL1B, IL1R2, IL1RN, IQGAP1, IRAK3, IRF1, ISG15, ISG20, ITM2B, IVNS1ABP, JAML, JMJD1C, JUN, KATNBL1, KDM6B, KLF10, KLF2, KLF6, KMT2E, LAMTOR4, LAPTM5, LBR, LCP1, LCP2, LDHA, LGALS3, LILRB3, LITAF, LPCAT1, LRG1, LRP10, LRRFIP1, LRRK2, LSP1, LST1, LTB, LYN, LYZ, MAFF, MAP1LC3B, MAP3K2, MARCKS, MARCKSL1, MBOAT7, MBP, MCEMP1, MCL1, MEGF9, MGAT1, MIDN, MIF, MME, MMP9, MNDA, MSN, MT2A, MX1, MX2, MYH9, MYL12B, MYL6, MYO1F, NABP1, NAMPT, NCF1, NCF2, NCF4, NFE2L2, NFKBIA, NFKBIZ, NIBAN1, NINJ1, NPC2, NSMAF, NUP58, OAZ1, OGFRL1, OLR1, OSBPL8, PAG1, PARP14, PCBP1, PDE4B, PFDN5, PFN1, PGD, PGK1, PHACTR1, PI3, PLAU, PLAUR, PLCG2, PLEK, PLEKHB2, PLIN2, PLK3, PLPP3, PLXNC1, PNRC1, PPIF, PPP1R15A, PRKAR1A, PROK2, PSAP, PSMA7, PSME1, PTBP3, PTEN, PTGS2, PTMA, PTPN12, PTPRC, PTPRE, PYGL, R3HDM4, RAB11FIP1, RAB7A, RAC1, RACK1, RALGDS, RBPJ, RESF1, RGS2, RHOA, RHOG, RILPL2, RIPOR2, RNASEK, RNASET2, RNF13, RNF149, RNF213, RSAD2, RTN3, S100A10, S100A12, S100A4, S100A6, S100A8, S100A9, S100P, SAMSN1, SAT1, SDCBP, SEC14L1, SELL, SERF2, SERP1, SERPINA1, SF3B1, SGK1, SH3BGRL3, SKAP2, SKIL, SLC11A1, SLC16A3, SLC25A37, SMAP2, SMCHD1, SOD2, SORL1, SP100, SP110, SPAG9, SPI1, SQSTM1, STAT1, STEAP4, STK17B, TAGAP, TAGLN2, TALDO1, TANK, TGM2, TIMP1, TKT, TMEM154, TMSB10, TMSB4X, TNFAIP3, TNFAIP6, TNFRSF14, TNFRSF1B, TPI1, TPM3, TPT1, TSC22D3, TSPO, TUBA1A, TXN, TXNIP, TYMP, TYROBP, UBC, UBE2B, USP10, VEGFA, VIM, VMP1, VNN2, VSIR, WIPF1, WSB1, WTAP, YPEL3, YPEL5, YWHAB, YWHAZ, ZEB2, ZFAND5, ZFP36L2, ZNF267, ZNF292

Column: 41698_2025_1085_MOESM2_ESM.xlsx-Table_S6-Unnamed_1
Genes (291): ABCG1, ACSL1, ADAR, ADD3, ADGRE2, AIF1, ALOX5AP, ALPL, AMPD2, ANXA1, APBB1IP, APMAP, APOL6, ARG1, ARHGAP18, ARHGAP25, ARHGDIB, ARHGEF40, ATM, B3GNT5, BASP1, BHLHE40, BNIP3L, C1orf56, C3AR1, CALHM6, CAMK1D, CCDC71L, CCL4, CCR1, CCRL2, CD58, CD68, CD69, CD74, CD83, CD9, CDA, CEP170, CFD, CHD2, CHD9, CKAP4, CLCN7, CNTNAP3, COXFA4L3, CPPED1, CREM, CRISPLD2, CSF2RB, CST7, CSTB, CTSC, CTSS, CXCL8, CXCR1, CXCR2, CXCR4, CYBB, CYP4F3, CYTH4, DAPP1, DARS1, DDX60, DDX60L, DEFA3, DOCK4, DOCK5, DPEP2, DSC2, DSE, DTX3L, DUSP2, DYSF, EFHD2, EGR3, EIF1AY, EIF2AK2, ELL2, EML4, ENO1, EPSTI1, ERGIC1, ERO1A, F5, FAS, FCAR, FCGR1A, FCGR2A, FCGR2B, FCN1, FGL2, FGR, FKBP5, FLOT2, FNDC3B, FRAT2, FUS, FYB1, GAPDH, GBP1, GBP2, GBP4, GBP5, GCA, GIMAP4, GNG2, GNPDA1, GPX1, GUK1, GYG1, HELZ2, HERC5, HIF1A, HLA-C, HLA-DRA, HMGB2, HRH2, HSH2D, ICAM1, IER5, IFI16, IFI35, IFI44, IFI44L, IFI6, IFIH1, IFIT1, IFIT2, IFIT3, IFIT5, IFITM2, IFITM3, IL18R1, IL1R2, IL1RAP, IL4R, INKA2, IRAG2, IRAK3, IRF1, IRF2BP2, IRF7, ISG15, ISG20, ITPR2, IVNS1ABP, JPT1, JUN, KCNJ2, KCTD12, KREMEN1, LGALS3, LGALS9, LILRA5, LMNB1, LRRC25, LTB, LYST, LYZ, MAPK14, MARCKSL1, MCEMP1, MDM2, MEGF9, MIF, MIMS1, MME, MMP9, MPEG1, MS4A6A, MSRB1, MX1, MX2, NAIP, NBN, NCF1, NCF4, NCOA4, NDRG1, NFE2, NIBAN1, NOTCH2, NR4A2, OAS1, OAS3, OASL, OAZ2, OGFRL1, OLR1, P2RY13, P4HA1, PADI4, PARP10, PARP14, PARP9, PBXIP1, PDE4B, PELI1, PER1, PFKFB3, PGD, PGLYRP1, PHACTR1, PHOSPHO1, PKM, PLAU, PLIN2, PPDPF, PROK2, PSMB9, PSME1, PTMA, PTPN12, PTPRC, RAB11FIP1, RAB27A, RALGDS, RBP7, RFLNB, RGL4, RIGI, RNASE6, RNASET2, RNF213, RNMT, RSAD2, S100A12, S100A4, S100A6, S100A8, S100A9, S100P, SAMD9, SAMD9L, SAMHD1, SCLT1, SECTM1, SELL, SELPLG, SERPINA1, SH3GLB1, SHISA5, SIGLEC10, SKIL, SLC12A9, SLC15A4, SLC31A2, SLC3A2, SLPI, SMCHD1, SNAPC1, SNX10, SP100, SP110, SPP1, SQSTM1, STAT1, STAT2, STX6, SYNE1, TAGLN2, TAP1, TBL1XR1, TGM2, THBD, TMEM123, TMEM154, TNFAIP2, TNFAIP3, TNFSF10, TNFSF13B, TOB1, TPI1, TPT1, TRIM22, TSC22D3, TSPO, TUBA1A, TUBA4A, TUT4, TXNIP, TYMP, UBE2L6, VEGFA, VIM, VKORC1, XAF1, XRN1, ZC3HAV1, ZCCHC2

Column: 41698_2025_1085_MOESM2_ESM.xlsx-Table_S8-Supplementary_Table_8_Different_gene_datasets_used_for_scoring
Genes (200): ACKR3, ADM, ADORA2B, AK4, AKAP12, ALDOA, ALDOB, ALDOC, AMPD3, ANGPTL4, ANKZF1, ANXA2, ATF3, ATP7A, B3GALT6, B4GALNT2, BCAN, BCL2, BGN, BHLHE40, BNIP3L, BRS3, BTG1, CA12, CASP6, CAV1, CAVIN1, CAVIN3, CCN1, CCN2, CCN5, CCNG2, CDKN1A, CDKN1B, CDKN1C, CHST2, CHST3, CITED2, COL5A1, CP, CSRP2, CXCR4, DCN, DDIT3, DDIT4, DPYSL4, DTNA, DUSP1, EDN2, EFNA1, EFNA3, EGFR, ENO1, ENO2, ENO3, ERO1A, ERRFI1, ETS1, EXT1, F3, FAM162A, FBP1, FOS, FOSL2, FOXO3, GAA, GALK1, GAPDH, GAPDHS, GBE1, GCK, GCNT2, GLRX, GPC1, GPC3, GPC4, GPI, GRHPR, GYS1, HACL2, HAS1, HDLBP, HEXA, HK1, HK2, HMOX1, HOXB9, HS3ST1, HSPA5, IDS, IER3, IGFBP1, IGFBP3, IL6, INHA, IRS2, ISG20, JMJD6, JUN, KDELR3, KDM3A, KIF5A, KLF6, KLF7, KLHL24, LALBA, LARGE1, LDHA, LDHC, LOX, LXN, MAFF, MAP3K1, MIF, MT1E, MT2A, MXI1, MYH9, NAGK, NCAN, NDRG1, NDST1, NDST2, NEDD4L, NFIL3, NOCT, NR3C1, P4HA1, P4HA2, PAM, PCK1, PDGFB, PDK1, PDK3, PFKFB3, PFKL, PFKP, PGAM2, PGF, PGK1, PGM1, PGM2, PHKG1, PIM1, PKLR, PKP1, PLAC8, PLAUR, PLIN2, PNRC1, PPARGC1A, PPFIA4, PPP1R15A, PPP1R3C, PRDX5, PRKCA, PYGM, RBPJ, RORA, RRAGD, S100A4, SAP30, SCARB1, SDC2, SDC3, SDC4, SELENBP1, SERPINE1, SIAH2, SLC25A1, SLC2A1, SLC2A3, SLC2A5, SLC37A4, SLC6A6, SRPX, STBD1, STC1, STC2, SULT2B1, TES, TGFB3, TGFBI, TGM2, TIPARP, TKTL1, TMEM45A, TNFAIP3, TPBG, TPD52, TPI1, TPST2, UGP2, VEGFA, VHL, VLDLR, WSB1, XPNPEP1, ZFP36, ZNF292

Column: 41698_2025_1085_MOESM2_ESM.xlsx-Table_S8-Unnamed_1
Genes (67): AKT1, AKT2, ALPL, ATG7, BST1, CD93, CEACAM3, CLEC6A, CPPED1, CREB5, CRISPLD2, CSF3, CSF3R, CTSG, CXCL8, CXCR1, CXCR2, CYBB, CYP4F3, DNASE1, DYSF, ELANE, ENTPD4, F3, FCAR, FCGR3B, FPR1, FPR2, G0S2, HMGB1, HPSE, IL17A, IL1B, IL6, IRAK4, ITGAM, ITGB2, KCNJ15, KCNN3, LILRB2, MAPK1, MAPK3, MGAM, MME, MMP9, MPO, MTOR, PADI4, PDE4B, PIK3CA, PTAFR, RIPK1, RIPK3, S100A12, SELP, SELPLG, SIGLEC14, SIGLEC5, SLC22A4, SLC25A37, TECPR2, TLR2, TLR4, TLR7, TLR8, TNF, TNFRSF10C

Column: 41698_2025_1085_MOESM2_ESM.xlsx-Table_S8-Unnamed_2
Genes (64): ACSL1, ACSL3, ACSL4, ACSL5, ACSL6, AIFM2, AKR1C1, AKR1C2, AKR1C3, ALOX15, ATG5, ATG7, BACH1, CBS, CHMP5, CHMP6, CISD1, COQ2, CP, CTH, CYBB, DPP4, FDFT1, FTH1, FTL, FTMT, GCH1, GCLC, GCLM, GPX4, GSS, HMGCR, HMOX1, HSPB1, IREB2, LPCAT3, MAP1LC3A, MAP1LC3B, MAP1LC3C, NCOA4, NOX1, NOX4, PCBP1, PCBP2, PHKG2, POR, PRNP, SAT1, SAT2, SLC11A2, SLC1A5, SLC38A1, SLC39A14, SLC39A8, SLC3A2, SLC40A1, SLC7A11, STEAP3, TF, TFRC, TP53, TXNRD1, VDAC2, VDAC3

Column: 41698_2025_1085_MOESM2_ESM.xlsx-Table_S10-Supplementary_Table_10_DEG_of_Neu_06_OLR1_and_Neu_07_MIF
Genes (787): ABCA1, ABHD2, ABHD5, ACAP2, ACSL1, ACSL4, ACTB, ACTG1, ACTN4, ACTR2, ACTR3, ADAM8, ADAR, ADGRE2, ADGRG3, AFF1, AHCTF1, AIF1, AKAP13, AKIRIN2, AKNA, ALDOA, ALOX5, ALOX5AP, ALPK1, AMPD2, ANKRD13A, ANKRD44, ANP32A, ANXA11, APBB1IP, APLP2, APOBR, AQP9, ARF1, ARHGAP18, ARHGAP9, ARHGDIA, ARHGDIB, ARID4A, ARID4B, ARL6IP5, ARLN, ARPC1B, ARPC2, ARPC3, ARRB2, ASAH1, ATG16L2, ATG2A, ATG3, ATP2B1, ATP5F1E, ATP6V0B, ATP6V0D1, ATP6V0E1, ATP6V1A, ATP6V1E1, ATP6V1F, ATP6V1G1, B3GNT5, BASP1, BAZ1A, BAZ2B, BCL6, BCLAF1, BEST1, BHLHE40, BID, BLTP1, BMP2K, BNIP3L, BOD1L1, BPTF, BRI3, BSG, BTG1, BTG2, BZW1, C3AR1, C5AR1, C6orf62, C9orf72, CAB39, CALHM6, CALM1, CANX, CAP1, CAPZA2, CAPZB, CARD8, CAST, CBL, CCL4, CCNH, CCPG1, CCR1, CCRL2, CD164, CD300A, CD37, CD44, CD46, CD55, CD58, CD63, CD68, CD69, CD74, CD82, CD83, CD9, CDC42, CDC42SE1, CDC42SE2, CEBPD, CELF2, CEP170, CEP63, CFL1, CFLAR, CHCHD2, CHD1, CHD2, CHD9, CHMP2A, CIB1, CKLF, CLCN7, CLEC2B, CLEC4A, CLEC4E, CLEC7A, CLK1, CMIP, CMTM2, CMTM6, CNBP, CNN2, CNPY3, CORO1A, COTL1, COX6B1, COX8A, COXFA4L3, CPPED1, CPQ, CREB5, CREBBP, CREBRF, CREM, CSF2RB, CSF3R, CSNK1D, CSRNP1, CSTB, CTBS, CTSC, CTSD, CTSS, CXCL8, CXCR1, CXCR2, CYB5R4, CYBA, CYBB, CYLD, CYRIB, CYSTM1, CYTH1, CYTH4, CYTIP, DAD1, DARS1, DBNL, DCP2, DDIT3, DDX3X, DDX5, DDX60L, DEK, DGAT2, DHRS7, DICER1, DNAJA1, DOCK4, DOCK5, DOCK8, DSC2, DSE, DUSP1, DUSP2, DUSP6, DYNC1LI1, DYNLL1, ECE1, EEF1A1, EEF1D, EFHD2, EGR1, EGR3, EHBP1L1, EHD1, EIF1, EIF1B, EIF2S3, EIF4A1, EIF4A2, EIF5, ELF2, ELL2, ELOB, ELOVL5, EML4, EMP3, ENO1, ERBIN, ERGIC1, ERO1A, ETF1, ETS2, ETV6, EVI2B, F11R, FAM177A1, FAM50A, FAM53C, FAU, FCER1G, FCGR2A, FCGR2B, FCGR3A, FCGR3B, FCGRT, FFAR2, FGD4, FGL2, FKBP1A, FKBP5, FLNA, FMNL1, FNBP1, FNDC3B, FOS, FOSB, FOSL2, FOXO3, FPR1, FPR2, FTH1, FTL, FYB1, G0S2, GABARAPL2, GADD45B, GAPDH, GAPT, GBE1, GBP1, GBP2, GBP4, GBP5, GCA, GCC2, GIMAP4, GK, GLIPR1, GLIPR2, GLRX, GMFG, GNAI2, GNAQ, GNAS, GNB2, GNG2, GNG5, GNPDA1, GPCPD1, GPR65, GPSM3, GPX1, GPX4, GRK2, GRN, GSN, GSTO1, GUK1, H2AC18, H2AC6, H3-3A, H3-3B, HCAR2, HCAR3, HCK, HCLS1, HEXIM1, HIF1A, HIPK1, HK2, HLA-B, HLA-DRA, HLA-E, HLA-F, HNRNPA2B1, HNRNPA3, HNRNPC, HNRNPF, HNRNPH1, HNRNPH2, HPCAL1, HSBP1, HSD17B11, HSP90AA1, HSP90AB1, HSPA6, ICAM1, ICAM3, IER2, IFI16, IFIT2, IFIT3, IFITM1, IFITM2, IFITM3, IFNAR1, IFNGR1, IFRD1, IGF2R, IGSF6, IK, IL13RA1, IL17RA, IL1B, IL1R2, IL1RAP, IL1RN, IL4R, IL6R, INPP5D, IQGAP1, IRAK1, IRAK3, IRF1, IRS2, ISG20, ITCH, ITGAX, ITGB2, ITM2B, ITPR2, ITSN2, IVNS1ABP, JAML, JDP2, JOSD1, JUN, JUNB, JUND, KAT6A, KATNBL1, KCTD12, KDM3A, KDM5A, KDM6B, KDM7A, KLF6, KLF7, KMT2C, KPNB1, LAMP1, LAPTM5, LAT2, LBR, LCP1, LCP2, LDHA, LGALS3, LILRB2, LILRB3, LIMD2, LIMK2, LIMS1, LMBRD1, LPCAT1, LPGAT1, LPIN2, LRG1, LRP10, LRRFIP1, LRRK2, LST1, LTA4H, LTB, LY96, LYN, LYSMD2, LYST, LYZ, MAN1A1, MAP1LC3B, MAP3K2, MAP7D1, MAPK1, MAPKAPK2, MARCKS, MARCKSL1, MBNL1, MBOAT7, MBP, MCEMP1, MCL1, MDM2, MDM4, MEGF9, MGAT1, MIDN, MIER1, MIF, MIMS1, MKNK1, MMP25, MNDA, MORC3, MPEG1, MPHOSPH8, MSN, MTPN, MX2, MXD1, MYH9, MYL12A, MYL6, MYO1F, N4BP1, NABP1, NACA, NAMPT, NARF, NBEAL2, NBN, NCF1, NCF4, NCOA1, NDEL1, NDRG1, NDUFB1, NEDD9, NFAT5, NFKB2, NFKBIA, NFKBIZ, NIBAN1, NIN, NINJ1, NIPBL, NMI, NOP10, NPC2, NR4A2, NRBF2, NRDC, NSMAF, NUFIP2, NUMB, NUP58, OAZ1, OAZ2, OGA, OGFRL1, OLR1, OSM, OST4, OSTF1, P2RY13, P4HA1, PACSIN2, PAG1, PAK1, PAK2, PARP14, PARP8, PARP9, PCBP1, PDCD4, PDE4B, PDLIM7, PDXK, PELI1, PER1, PFDN5, PFN1, PGK1, PHACTR1, PHC2, PHF20L1, PHIP, PIAS1, PICALM, PIK3CB, PIK3R5, PILRA, PIM1, PJA2, PKM, PKN2, PLAU, PLEK, PLEKHB2, PLIN2, PLK3, PLSCR1, PLXDC2, PLXNC1, POLR2A, PPDPF, PPIF, PPP1CB, PPP1R10, PPP1R12A, PPP1R15A, PPP1R15B, PPP1R18, PPP3CA, PPT1, PRELID1, PREX1, PRKAR1A, PRKCB, PRKDC, PRRC2C, PSAP, PSMA7, PSMB9, PSME1, PTAFR, PTBP3, PTEN, PTGES3, PTGS2, PTK2B, PTMA, PTPN12, PTPN6, PTPRC, PTPRE, PTPRJ, PYCARD, R3HDM4, RAB11FIP1, RAB14, RAB1A, RAB31, RAB5C, RAB7A, RAC1, RAC2, RAD21, RAF1, RALB, RALBP1, RALGDS, RAP1A, RARA, RASSF2, RASSF3, RASSF5, RBM25, RBM47, RBM8A, RBMS1, RBPJ, RCSD1, REL, RESF1, RFFL, RGS19, RGS2, RHOA, RHOG, RICTOR, RILPL2, RIPOR2, RLF, RNASE6, RNASET2, RNF13, RNF130, RNF145, RNF149, RNF19B, RNF213, RNF24, RNMT, ROCK1, RSBN1L, RTF2, RXRA, RYBP, S100A11, S100A4, S100A8, S100A9, S100P, SAMD9, SAMD9L, SAMSN1, SAP18, SAT1, SCAF11, SDCBP, SEC14L1, SEL1L, SELL, SEMA4D, SERF2, SERP1, SERPINA1, SERPINB1, SETX, SF3B1, SFPQ, SH3BGRL, SH3BGRL3, SH3BP5, SH3KBP1, SHISA5, SHKBP1, SHOC2, SIGLEC10, SIPA1, SIPA1L1, SKAP2, SKIL, SKP1, SLA, SLC11A1, SLC12A6, SLC25A37, SLC2A3, SLC38A2, SLC3A2, SLC43A2, SMAP2, SMCHD1, SNAP23, SNAPC1, SNRK, SNX10, SOCS3, SOD2, SORL1, SP100, SP110, SP3, SPAG9, SPEN, SPI1, SQOR, SQSTM1, SRGN, SRSF3, SRSF5, SSH2, SSU72, ST8SIA4, STAG2, STAT1, STAT3, STEAP4, STK17A, STK17B, STK4, STX6, STX7, SULF2, SUSD6, SYAP1, SYK, TACC1, TAF7, TAGAP, TAGLN2, TANC2, TANK, TAOK3, TAP1, TAPBP, TAX1BP1, TBL1X, TBL1XR1, TBXAS1, TDP2, TET2, TGFBR2, TGM2, TGOLN2, THEMIS2, TIMP2, TKT, TLN1, TLR1, TLR2, TLR4, TLR6, TM9SF3, TMA7, TMEM123, TMEM140, TMEM154, TMEM258, TMEM71, TMOD3, TNFAIP2, TNFAIP3, TNFAIP6, TNFRSF14, TNFRSF1A, TNFRSF1B, TNIP1, TNRC6B, TPI1, TPM3, TPM4, TPP1, TPR, TPT1, TRANK1, TRIB1, TRIM22, TRIM33, TRIM38, TRMT112, TSC22D3, TUT4, TUT7, TXN, TXNIP, TYMP, TYROBP, UBA52, UBB, UBC, UBE2B, UBE2D1, UBE2W, UBL5, UBR2, UBXN2B, UBXN4, USP15, USP3, USP32, VAMP2, VASP, VEGFA, VIM, VKORC1, VMP1, VSIR, WAC, WAS, WBP2, WDFY3, WDR82, WIPF1, WNK1, WSB1, XPO6, XRCC5, XRN1, YBX1, YIPF4, YME1L1, YPEL3, YPEL5, YWHAB, ZDHHC18, ZEB2, ZFP36, ZFP36L1, ZFP36L2, ZFYVE16, ZNF148, ZNF207, ZNF292, ZNF638, ZYX

Column: 41698_2025_1085_MOESM2_ESM.xlsx-Table_S12-Supplementary_Table_12_DEG_of_Neu_05_IFIT1_and_Neu_04_STAT1
Genes (292): ABHD2, ABI1, ACTN4, ADAM17, ADAR, AIF1, AKAP13, ALOX5AP, ALPL, ANKRD13A, APOBEC3A, APOBR, ARHGDIB, ARHGEF40, ARRDC3, ASAP1, ATF6, ATP6V1A, BASP1, BAZ2A, BCL3, BEST1, BID, BLTP1, BNIP3L, BTN3A1, BTN3A2, C16orf54, C5AR1, CALM2, CARD16, CASC3, CASP4, CAST, CCDC88B, CCR1, CD164, CD37, CD46, CDC42SE2, CEBPD, CFD, CHD2, CHMP5, CLEC4A, CNN2, CPD, CPPED1, CR1, CREB5, CSF2RB, CSK, CST7, CTSD, CXCL8, CXCR1, CXCR2, CXCR4, CYB5R4, CYRIA, DBNL, DDX17, DDX3X, DDX60, DDX60L, DHRS7, DPEP2, DRAP1, DTX3L, DUSP1, ECE1, EEF1A1, EFHD2, EHBP1L1, EIF2AK2, EPSTI1, ETS2, FAM8A1, FAS, FCGR1A, FCGR3A, FCGR3B, FGR, FLOT1, FNDC3B, FNIP1, FPR1, FRAT1, GABARAP, GABARAPL2, GAPDH, GAS7, GBP2, GBP5, GLIPR1, GNAQ, GNB2, GNG5, GPCPD1, GRINA, GRN, GSN, GSTK1, H2AZ1, H3-3A, HELZ2, HERC5, HIPK3, HMGB1, HNRNPA2B1, HRH2, HSH2D, IFI16, IFI35, IFI44, IFI44L, IFI6, IFIH1, IFIT1, IFIT2, IFIT3, IFIT5, IFITM3, IFNAR2, IFNGR2, IFRD1, IGF2R, IGSF6, IKZF1, IL1RAP, IL1RN, IL6R, INKA2, IQGAP2, IRF1, IRF7, ISG15, ISG20, ITGAM, JMJD1C, KCNJ15, KCNJ2, LASP1, LAT2, LGALS9, LY96, MAN1A1, MAP3K1, MARCKS, MGAM, MGAT1, MIER1, MT2A, MTPN, MX1, MX2, MYH9, NAGK, NAIP, NAPA, NCF1, NCOA1, NCOA4, NEDD9, NFAM1, NIBAN1, NIN, NIPBL, NSFL1C, NT5C3A, OAS1, OAS3, OASL, OGFRL1, P2RY13, PACSIN2, PARP10, PARP14, PBXIP1, PDE4B, PGGHG, PHF20L1, PHF21A, PHOSPHO1, PIM3, PISD, PITPNA, PKN2, PLBD1, PLSCR1, PLXNC1, PPP1R15A, PPP2R5C, PREX1, PRKAR1A, PRKDC, PRMT2IP, PROK2, PSMA7, PSME2, PTK2B, PTP4A2, PTPRC, RAB1B, RAB24, RAC2, RBM23, REL, RGS18, RICTOR, RIGI, RIPOR2, RNASET2, RNF130, RNF213, RSAD2, RTN4, S100A12, SAMD9, SAMD9L, SAMHD1, SAMSN1, SAT1, SBNO2, SECTM1, SELPLG, SH3BGRL, SHISA5, SHKBP1, SKP1, SLC2A3, SLC31A2, SLK, SMAP2, SMCHD1, SNAP23, SNX10, SOD2, SP100, SP110, SPI1, SRSF3, SSH2, STAT2, STAT5B, STEAP4, STK17A, STXBP2, SUB1, SUMO2, SUSD6, SVIL, TAGAP, TAGLN2, TAX1BP1, TCIRG1, TGFBR2, TMEM123, TMEM140, TMEM154, TMEM43, TMX4, TNFAIP2, TNFAIP3, TNFAIP6, TNFSF10, TNFSF13B, TPI1, TPT1, TREM1, TRIM22, TRIM25, TRIM38, TXNIP, TYMP, TZMP1, UBE2L6, UBXN4, UNC93B1, VPS4B, WARS1, WASHC4, WSB1, XAF1, XRN2, YIPF3, YWHAB, ZC3HAV1, ZCCHC2, ZFP36, ZNF207, ZNF267
